Gene lists read by software from the paper's tables and supplementary files (Rummagene). Names were converted to human gene symbols, whatever the organism studied; row order is not kept.

Genes (100): HLA-DRA IL24 CCL4 IFNL2 TNF LIF CCL2 CCL7 IL10 IL32 IL10RB CCL24 IL1RN TNFRSF1B CCL11 CD40 IFNA2 IL36RN IL26 IL1B IL2RA CCL8 TNFRSF1A TNFSF9 CSF3 IL13 LTA CCL22 IFNAR2 IL13RA1 CXCL3 SELE IL5 CCR6 IL4 CXCL9 CD40LG IL1R2 IL19 IL38 IL13RA2 IL12B HLA-DPA1 SAA1 CD80 CSF2 IL17F IL6 IL17A IL10RA IL23A CCL20 IL11 IL3 CCL17 HLA-C IL18 CXCL8 IL15 IL18RAP CD86 IL21R CXCL5 IL6R IL7R IFNGR1 IL18R1 IL22 IL36B CSF2RA VCAM1 CNTF IFNB1 CCL3 IL23R HLA-DPB1 HLA-DQB1 IL9 IFNW1 IFNL1 IFNAR1 ICAM1 CXCL1 IL21 IL5RA CXCL10 IL4R IFNG CSF3R IL2 IL1A STAT4 CCL3L3 IL12A HLA-A CCR5 CCL5 CXCL2 CXCL11 OSM
Column: MSB-19-e11801-s005.xlsx-EV6-Unnamed_0
Caption: to the immune response and inflammation are significantly enriched (Appendix Fig S12 and Dataset **EV6**)  Dataset EV6  Click here for additional data file

Genes (158): MIF IL6 RNF186 CCR6 VNN1 IKZF1 NOD2 IL1RN CCR3 B2M VCAM1 ORMDL3 TST GPR35 OTUD3 IGF1R APLN NPSR1 ITGAL MADCAM1 IL21R IL10 STAT3 SELL HLA-DRB1 CXCR2 THBD TNFSF15 PLAU SIRT1 KDR CASP3 IL23R AGER HSPA5 PTPN2 IL12B IGF1 NAMPT CCL20 ICAM1 ANO6 RELA TCF4 F2 GC HDAC9 PSMG1 HERC2 IL7R ALOX5 MST1 JAK2 IL5 LAMB1 PON3 AQP7 ECM1 HSPA4 VEGFA MPO PDGFB ABCB1 LSP1 IL17REL PTPRC SPHK1 IL1B CXCR4 DEFA6 ITGAM IGFBP3 PUS10 INAVA SFRP1 TIMP3 APC2 ICOSLG IL18RAP PTGS2 PRDM1 SELP COL1A1 MUC19 DAP RASSF1 CARD9 GSTM1 MTRR ATG16L1 CIITA KIF21B ANG CXCL8 TNF ADIPOQ IL1R2 ACSM3 CUL2 SFRP2 CD40 DEFA5 CXCR1 HNF4A FCGR2A CRP GCG SRC PTPN22 IL17A HMOX1 CACNA2D1 PON1 SLC11A1 MTHFR IRF5 CDKN1A CCL7 F2RL1 CSF3 NKX2-3 IGF2 TFF3 ARPC2 VIP CCNY GHRL APC RIPK2 IRGM CXCR3 ZFP90 GNA12 IL26 SLC26A3 ALOX12 HPGD ADAM17 IFNG MMP9 ESR2 IL4 CDH3 SATB2 MASP2 GSTT1 HNMT PTGER4 FGF23 LTF CSF2 NOS2 BTNL2 APOA4 VIPR1 CDH1 TGFA HLA-B
Column: MSB-19-e11801-s005.xlsx-EV6-Query_genes
Caption: to the immune response and inflammation are significantly enriched (Appendix Fig S12 and Dataset **EV6**)  Dataset EV6  Click here for additional data file

Genes (122): TNF CCR5 TNFRSF1A CASP3 MERTK ANG SLC22A3 TSBP1 GPX1 HLA-DPA1 KEAP1 ITGB6 HP HLA-DQB1 IL13 TAP1 LPL HLA-DQB2 PDIA3 PLAU LDLR IL10 HLA-C IL18 SOD1 ACTA2 HGF IL5 DEPDC5 TFF3 RIGI APOE CCL4 CCL2 TF GLT8D2 IL4 HLA-G PTPRC ALDOB HFE DDRGK1 SMAD2 MT1A ADIPOQ ATP7B IFNL3 IL9 IFNAR1 CD81 F2R PM20D1 IFNA1 SOD2 ADRB3 INS HLA-DPB1 HMOX1 CCL5 IFNA2 STAT3 IL2 IL1B SLC11A1 ATP7A COMMD1 COL1A1 COX17 CP KRT7 SPP1 IL10RB C1S IFNG RNF7 MET UBE2L3 CWH43 ENPP2 PARP1 CAT APOA1 CCR3 ALB CYP3A4 MKI67 CYP2D6 SLC10A1 MCTP2 IL6 GRIN2A IFNAR2 SPARC IL22 KRT19 AGT LEP LCN2 BTNL2 CRP SCARB1 UBD IFNB1 OPRM1 CCS ITPA PPARA LOXL2 GZMB HLA-DRB1 GNMT FASLG IFNGR1 ATOX1 F2 PLAUR LOX CPT1A CYP2A6 TGFB1 CXCL1 CCN2
Column: MSB-19-e11801-s005.xlsx-EV6-Unnamed_3
Caption: to the immune response and inflammation are significantly enriched (Appendix Fig S12 and Dataset **EV6**)  Dataset EV6  Click here for additional data file

Genes (379): CASP7 CXCR3 IGSF6 TLR2 IFI30 IKBKB REN REL ZC3H12C C9 PHLDA1 TLR8 PCNA CCL11 KRT10 TNFAIP6 TSBP1 MMP9 TAGAP HLA-DQB1 CPOX CSMD1 KRT2 S100A7 CBR1 HAVCR1 HIF1A IL1A RERE CCR5 DDIT3 TBC1D4 HSPA1A PSMD12 MRC1 GRK2 IL10 SOD2 SLC7A11 ALOX12 SERPINB3 C3 NRG1 S100A8 TRAF3IP2 IKZF4 AKR1C2 CP SERPINB4 CX3CR1 CFB PLAT HLA-C FYB1 TAP1 RGS1 HNMT CCL28 CCDC80 NINJ1 CXCL10 ANXA1 LCN2 NAMPT IL1RN IL23A ITGB2 CAT HCAR2 CIDEC FABP4 GSTP1 NCF4 ICAM1 CCR2 SERPING1 HGF ERAP1 ITGAM CMA1 NQO2 VEGFA HSD11B1 IL21R KRT4 IL5 MEOX1 C2 IFNLR1 FCGR2A MS4A2 ATP2C1 CLNK GSTT1 LTA COG6 CD40LG FCER1A CCR3 CNTN3 COMT DEFB1 NTRK1 ZFP36 XPNPEP2 BRD2 ING1 BANK1 TLR7 SOCS1 IFNL3 CSF2 GSS MMP2 SPATA2 CDKN1A TP53 ATP8B1 IL4 SMOC2 IPCEF1 CARD14 SERPINB8 IFNG TYK2 SAA1 SLA RUNX3 CRHR1 C1S ERCC2 GZMB ZMIZ1 FGL2 CTLA4 CYP1B1 AHR LCE3C VDR CAST ZNF816 CYP2S1 RIPK1 FCGR3B KNG1 NUMA1 GSTM1 APOE INSR ACTL9 GLB1 TLR9 TMSB10 KIT AKR1B10 DNMT3B CD80 IL17A KDR IL18 KMO GSR ALDH2 CCL24 TXNRD1 CCL20 CFH IGF1 IL1B EPAS1 ZNF365 BCL2 CD36 TGFA UBASH3A TICAM1 TAC1 C4A IL18BP UROD IL31 PIR F13A1 CFI ADGRE2 G6PD HLA-DPB1 TGFB1 ALB HMOX1 GBA1 APOA1 TNFRSF1A UPP1 NAT1 IGFBP6 CYP1A2 CX3CL1 HLA-DRB1 TNF CTSS F12 CD40 CCL27 STAT4 FTH1 HLA-DQA1 FABP5 HDAC4 MTHFR MMP10 FOXP1 CARM1 TPSAB1 SLC11A1 GJB2 STAT3 TYR IL4R SHARPIN PARP1 VNN1 ADRB2 IL32 F2 ABCA6 OVOL1 SLC7A5 CASP8 MKI67 IL2RA IGFBP2 OSM IL33 TAP2 IFIH1 SLC39A4 STOML2 HLA-A FLT1 LPP NQO1 TNIP1 EMSY CISH CCR1 PTGER3 IL36RN CAPZB LTF MXD1 HLA-E UGT1A6 FGF2 TLR4 TNFRSF1B CD46 TSC1 C1QTNF6 BACH2 ETS2 NGF CCL22 SOD1 PI3 CCL5 FERMT1 IL13RA1 DNMT1 CXCL14 IRAK1 HFE MLANA AREG ESR1 KIF2C CTSC PRDX4 UGT1A1 ST6GAL1 THBD TXN TNFAIP3 SOCS2 SOD3 MC1R CRP MPO IL13RA2 NFKBIA NLRP3 CD44 RNF114 LCE3D RIGI BMP4 CALCRL SPP1 DSG1 CYP1A1 CLEC16A BMP6 PTTG1 EMB PMS1 SELE CLU ELN CD3D PRDX6 LCE3B QPCT PSMB9 IL23R IL20 BDNF IL2 CXCL8 TSLP CCL17 SELP SAT1 FLG HSPB1 IL6 MBL2 CCR6 SH2B3 IL12B IL13 HLA-B PPARA HLA-DMA CXCL2 AGER CCL19 VNN2 NFE2L2 HSP90AA1 RAB32 CYP2E1 STAT6 APOC3 CREM FBXL19 TOB2 TNFSF9 DUSP1 CARD11 PELI1 FGFR3 PIM1 GCLC NAT2 IL3 TTR ASRGL1 SLC2A3 MAPK8 NGFR NOS2 PTPN22 CCN2 FAS STAC KITLG MMP8 ZDHHC23 APOC2 PPARG VCAM1 CD86 C4B PLA2G4A COL1A1 ADAM17 CAV1 CLDN1 ALOX5
Column: MSB-19-e11801-s005.xlsx-EV6-Unnamed_4
Caption: to the immune response and inflammation are significantly enriched (Appendix Fig S12 and Dataset **EV6**)  Dataset EV6  Click here for additional data file

Paper: PMC10698508
